Paper: PMC4767490
Source: Rummagene, which extracts columns of genes from supplementary tables. Genes are given as human symbols even where the study used another organism, and not in the table's order.

Column: oncotarget-06-43048-s002.xlsx-Sheet4-Protein_Name
Caption: peptides, attributable to 720 known proteins were identified after 2 hours' exposure to CM (**Supplementary Table S1**)
Genes (608): AAK1, ACD, ACIN1, ACLY, AEBP2, AFDN, AFF3, AHDC1, AKAP12, AKAP13, AKAP8, AKT2, ALDOA, ALG3, AMPD2, APBB1IP, APIP, ARHGAP12, ARHGAP15, ARHGAP21, ARHGAP23, ARHGAP25, ARHGAP27, ARHGAP30, ARHGAP32, ARHGAP4, ARHGAP45, ARHGAP5, ARHGEF11, ARHGEF18, ARHGEF6, ARHGEF7, ARID1A, ARID3A, ARID4B, ARL6IP4, ARPC1B, ASMTL, ASPSCR1, ATF7, ATF7IP, ATN1, ATRN, ATRX, ATXN7L3, BAD, BCL11A, BCL11B, BCL6, BCL9L, BCLAF1, BCOR, BNIP2, BOD1L1, BPTF, BRCA1, BRD3, BRD4, BTF3, BYSL, C11orf96, C12orf43, C1orf21, C2CD5, CALU, CAMSAP1, CAMSAP2, CARHSP1, CASKIN2, CBX4, CBX8, CCDC137, CCDC9, CCNL1, CD34, CDAN1, CDC20, CDCA2, CDK1, CENPA, CENPC, CENPF, CEP170, CFL1, CHAF1A, CHAMP1, CHD3, CHD4, CHD7, CHD9, CHTOP, CIT, CLASP1, CLASP2, CLASRP, CLEC14A, CLSPN, CNOT12, COPS3, CPD, CRMP1, CSPP1, CSTF2T, CTDSPL2, CXCR4, CYBRD1, DBN1, DBNL, DCAF10, DCAF5, DCP1B, DDB2, DDX20, DDX21, DDX51, DDX54, DDX55, DENND4A, DENND4C, DIDO1, DIS3L2, DLG1, DNMT1, DNMT3A, DNTT, DOCK2, DOCK7, DOCK8, DOT1L, DPH2, DTL, DTX3L, DYNC1LI1, EHBP1, EHBP1L1, EIF2AK3, EIF2S2, EIF2S3, EIF3A, EIF3B, EIF4ENIF1, EIF4G1, EIF5B, ELF1, ELF2, ELFN2, ELK3, EMSY, ENSA, EPB41, EPB41L2, EPS15L1, ERBIN, ERF, ETS1, EVA1A, EVI2B, EVL, FAM117B, FAM171A1, FAM171A2, FAM241A, FAM76B, FBL, FBXO41, FCHO2, FERMT3, FGD6, FHOD1, FLCN, FLII, FMNL1, FNBP1L, FOXJ3, FOXO3, FRMD4B, FRYL, GAB1, GAB2, GATAD2A, GIGYF2, GIT2, GLCCI1, GLYR1, GMIP, GORASP2, GPM6B, GRB10, GTF2I, GTPBP1, GTSE1, H1-10, H1-5, HAUS6, HDAC1, HDAC7, HECW1, HERC1, HEXIM2, HFM1, HLA-A, HMGA2, HNRNPA3, HNRNPH1, HNRNPK, HNRNPM, HNRNPUL2, HSPB1, HUWE1, HYCC2, ICE1, IER2, IFI16, IFIT3, IGF2BP1, IKZF1, IL6, INF2, INPP5D, INPPL1, INSRR, INTS12, IQGAP2, IRAG2, IRF2BP2, IRS2, IRX1, IVNS1ABP, IWS1, JPT1, JUND, KAT6A, KAT7, KBTBD11, KCNAB2, KDM2B, KDM3B, KHDRBS1, KIF13A, KIF18B, KIF21A, KIF26B, KIFC1, KLC1, KMT2B, KRI1, KSR1, LAT2, LATS1, LBR, LCP1, LEMD3, LEO1, LIG1, LMNB1, LMNB2, LMO7, LRRFIP1, LRWD1, LSM12, LUZP1, LYL1, LYN, LYSMD2, MACO1, MAF1, MAP1A, MAP3K1, MAP3K2, MAP3K7, MAP7D1, MAPK1, MARCKS, MARCKSL1, MARK2, MARK3, MATR3, MBD3, MBP, MCRIP1, MCRS1, MDC1, MDM2, MECOM, MED1, MEF2A, MEF2D, MGA, MICALL1, MINK1, MKI67, MOB1B, MON1A, MORC2, MPHOSPH6, MPHOSPH8, MTA1, MTDH, MTSS2, MYCBP2, MYL6, MYO18A, MYO9B, NASP, NAV1, NAV2, NBN, NCAPG, NCOA2, NCOA7, NDE1, NDRG1, NELFE, NF1, NIPBL, NMT1, NOP2, NOP56, NOP58, NPM1, NRDC, NSD2, NSMCE4A, NUCKS1, NUCLEOLIN, NUP50, NUP98, OCIAD1, OFD1, OSBP, OSBPL11, OTUD4, OXR1, P2RY8, PACSIN3, PAG1, PAICS, PALM2AKAP2, PARD3, PARN, PARP1, PAXBP1, PAXIP1, PBRM1, PCF11, PCLO, PCM1, PCNP, PCYT1B, PDHA1, PDLIM1, PDS5A, PDS5B, PEA15, PEAK1, PEX19, PGAM1, PHACTR2, PHF2, PHF3, PHF6, PHF8, PHLPP1, PIEZO1, PIK3AP1, PIK3R6, PIMREG, PIP5K1A, PKN1, POGZ, POLR1F, POLR1G, POLR2A, POM121, PPAN-P2RY11, PPFIBP1, PPHLN1, PPP1R18, PRAG1, PRDM2, PRKAR2B, PROSER2, PRP4K, PRPF38B, PRPF40A, PRR12, PRRC2A, PRRC2C, PSD3, PSD4, PTAR1, PTMA, PTPN11, PTPN14, PUM1, PUM2, PWWP2A, PYGO2, RAB12, RABGEF1, RALBP1, RALGAPA1, RANBP10, RANBP2, RAPGEF2, RAPGEF6, RASAL3, RASIP1, RBBP8, RBL1, RBL2, RBM15, RBM15B, RBM26, RBM7, RBMS2, RBMX, RCC2, RCSD1, REEP4, REPS1, RERE, REST, RFC1, RIC1, RIF1, RIOK2, RLIM, RMDN3, RNASEH1, RNF168, RNF20, ROM1, RPGR, RPL29, RPLP2, RPRD2, RPS27, RPS28, RPS3A, RPS6KA3, RPTOR, RRBP1, RREB1, RTF2, SAFB, SAFB2, SAP30BP, SART1, SATB1, SCAF11, SCAP, SCNM1, SCRIB, SEC23B, SEPTIN7, SEPTIN9, SERBP1, SETD5, SETX, SF3A1, SF3B1, SFPQ, SH3BP1, SH3BP5L, SH3GL1, SH3PXD2A, SHC1, SHROOM3, SIK1, SIN3A, SIPA1, SIPA1L1, SIPA1L3, SIRT1, SIRT2, SKA3, SKIC2, SLAIN2, SLC16A1, SLC4A7, SLC7A5, SLTM, SLX4, SMARCA4, SMARCAD1, SMARCC1, SMARCC2, SMG1, SNX17, SON, SORBS3, SPEN, SPN, SPTBN1, SQSTM1, SRCAP, SREK1IP1, SRRM1, SRRM2, SSRP1, STAU2, STIM1, STIM2, STK10, STK11, STK3, STK39, STMN1, STRN3, STX4, STX7, SUGP1, SVIL, SYNRG, SYVN1, TACC3, TAGLN2, TAOK1, TBC1D1, TBC1D10B, TBC1D22B, TBC1D4, TBC1D5, TBC1D9B, TCOF1, TFPI2, TIAM1, TICRR, TJAP1, TLE1, TLE4, TLN1, TMEM183A, TMEM245, TMF1, TMPO, TMX1, TNS1, TOE1, TOP2A, TOP2B, TOPORS, TOR1AIP1, TOR1AIP2, TP53BP1, TP53BP2, TPD52L2, TPMT, TPR, TRA2A, TRAPPC14, TSC2, TSC22D4, TTC33, TUT7, TWF2, UBAP2L, UBE2T, UBE4B, UBR5, UHRF1, UNG, URI1, USP24, USP34, USP36, USP42, UTP14A, UTP20, VGLL4, VRK3, WAC, WAPL, WBP11, WDCP, WDR44, WDR91, WNK1, WWC3, WWP2, XPO4, YAF2, YBX1, YEATS2, ZBTB21, ZBTB40, ZBTB5, ZC3H11A, ZC3H12D, ZC3H13, ZC3H14, ZC3H15, ZC3HAV1, ZC3HC1, ZDHHC20, ZHX2, ZKSCAN1, ZMYM4, ZNF106, ZNF318, ZNF608, ZNF609, ZNF618, ZNF740, ZRANB2, ZRANB3, ZYX

Column: oncotarget-06-43048-s003.xls-AKT_genes-Unnamed_1
Caption: MAPK, apoptosis and cell cycle checkpoint pathways (Figure 2C and Supplementary Figure S2D, S2E; **Supplementary Tables S2**)
Genes (64): ADARB1, AKT1, AKT2, AKT3, APC, BAD, CDC42, CSNK2A1, CTNNB1, EIF2AK2, EIF4B, EIF4E, EIF4EBP1, EIF4G1, ELK1, FKBP1A, FOXO1, FOXO3, GRB10, GRB2, GSK3B, HSPB1, IGF1, IGF1R, IRS1, ITGB1, JUN, MAP2K1, MAPK1, MAPK14, MAPK8, MTCP1, MYD88, NFKB1, NFKBIA, PABPC1, PAK1, PDPK1, PIK3CA, PIK3CG, PIK3R1, PIK3R2, PRKCA, PRKCB, PTEN, PTK2, PTPN11, RAC1, RAF1, RASA1, RBL2, RHEB, RHOA, RPS6KA3, RPS6KB1, SHC1, SOS1, SRF, TCL1A, TLR4, TOLLIP, TSC2, WASL, YWHAH

Column: oncotarget-06-43048-s003.xls-ROS_genes-Unnamed_1
Caption: MAPK, apoptosis and cell cycle checkpoint pathways (Figure 2C and Supplementary Figure S2D, S2E; **Supplementary Tables S2**)
Genes (67): AASS, ALB, ANGPTL1, ANGPTL2, ANGPTL7, APOE, CSDE1, CTSB, CYBA, CYGB, DHCR7, DUOX1, DUSP1, DUSP19, ERCC5, FAM117B, FMO2, FOXM1, GLRX2, GPX2, GPX3, GSR, GTF2I, ICA1L, IDH1, MPO, MSR1, MSRA, NBEAL1, NCF1, NCF2, NOS1, NOS3, NOXO1, NUDT1, NUDT16, NUDT3, OXR1, PDLIM1, PDLIM7, PINK1, PPP1R10, PRDX2, PRDX4, PRDX6, PRNP, PSMB7, PSMB9, PTGS1, PXDN, RECQL4, RECQL5, SGK1, SGK2, SOD2, SOD3, STK25, STK4, STRADB, TESMIN, TRAK2, TTN, TXNIP, UCP2, XPA, ZDHHC18, ZDHHC4

Column: oncotarget-06-43048-s003.xls-ATP_genes-Unnamed_1
Caption: MAPK, apoptosis and cell cycle checkpoint pathways (Figure 2C and Supplementary Figure S2D, S2E; **Supplementary Tables S2**)
Genes (39): ACLY, ATP10A, ATP11A, ATP11B, ATP11C, ATP13A1, ATP13A3, ATP1A1, ATP1B3, ATP2A1, ATP2A3, ATP2B1, ATP2B4, ATP2C1, ATP4B, ATP5F1C, ATP5F1D, ATP5MC2, ATP5ME, ATP5PF, ATP6AP1, ATP6AP2, ATP6V0A2, ATP6V0B, ATP6V0C, ATP6V0D2, ATP6V0E1, ATP6V1C2, ATP6V1D, ATP6V1E2, ATP6V1F, ATP6V1G1, ATP6V1H, ATP7A, ATP8A1, ATP8B1, ATP9A, ATP9B, DMAC2L

Column: oncotarget-06-43048-s003.xls-DNA_repair_genes-Unnamed_1
Caption: MAPK, apoptosis and cell cycle checkpoint pathways (Figure 2C and Supplementary Figure S2D, S2E; **Supplementary Tables S2**)
Genes (37): APEX1, ATM, ATXN3, BRAP, BRCA1, BRIP1, DMC1, ERCC1, ERCC4, ERCC5, FEN1, LIG4, MLH1, MLH3, MRE11, MSH3, MSH5, MSH6, NEIL2, NEIL3, OGG1, PARP1, RAD21, RAD23A, RAD50, RAD51, RAD51B, RAD51C, RPA3, TOP3A, TOP3B, TREX1, UNG, XRCC2, XRCC4, XRCC5, XRCC6

Column: oncotarget-06-43048-s003.xls-apoptosis_genes-Unnamed_1
Caption: MAPK, apoptosis and cell cycle checkpoint pathways (Figure 2C and Supplementary Figure S2D, S2E; **Supplementary Tables S2**)
Genes (108): ABL1, AKT1, AKT2, AKT3, APAF1, ATM, BAD, BAG1, BAG3, BAG4, BAK1, BAX, BCL10, BCL2, BCL2A1, BCL2L1, BCL2L11, BCL2L2, BCLAF1, BID, BIK, BIRC2, BIRC3, BIRC5, BIRC6, BNIP3, BNIP3L, BRAF, CARD6, CARD8, CASP1, CASP2, CASP6, CASP8, CD40, CD70, CFLAR, CHUK, CRADD, CSF2RB, CYCS, HELLS, HMGB2, HRK, IGF1R, IKBKB, IKBKE, IKBKG, IL1B, IL1R1, IL1RAP, IRAK1, IRAK3, IRF1, IRF2, IRF4, IRF6, IRF7, JUN, LMNA, LTA, MAP2K4, MAP3K1, MAP3K14, MAPK10, MCL1, MDM2, MYC, MYD88, NFKB1, NFKB2, NFKBIA, NFKBIE, NR3C1, NTRK1, PARP1, PIK3CA, PIK3CB, PIK3R1, PIK3R2, PPP3CA, PPP3CB, PPP3CC, PPP3R1, PPP3R2, PRF1, PRKACA, PRKACB, PRKAR1A, PRKAR2A, RELA, RIPK1, RIPK2, SCAF11, TFG, TNF, TNFRSF10B, TNFRSF10D, TNFRSF1A, TNFRSF1B, TNFRSF9, TNFSF10, TOP2A, TP53, TP53BP2, TRAF2, TRAF3, XIAP

Column: oncotarget-06-43048-s003.xls-apoptosis_genes-ABL1
Caption: MAPK, apoptosis and cell cycle checkpoint pathways (Figure 2C and Supplementary Figure S2D, S2E; **Supplementary Tables S2**)
Genes (157): AKT1, AKT2, AKT3, APAF1, ATM, BAD, BAG1, BAG3, BAG4, BAK1, BAX, BCL10, BCL2, BCL2A1, BCL2L1, BCL2L11, BCL2L2, BCLAF1, BFAR, BID, BIK, BIRC2, BIRC3, BIRC5, BIRC6, BNIP2, BNIP3, BNIP3L, BOK, BRAF, CARD6, CARD8, CASP1, CASP10, CASP14, CASP2, CASP3, CASP4, CASP5, CASP6, CASP7, CASP8, CASP9, CD40, CD40LG, CD70, CFLAR, CHUK, CIDEA, CIDEB, CRADD, CSF2RB, CYCS, DAPK1, DAXX, FADD, FAS, FASLG, GADD45A, GZMB, HELLS, HMGB1, HMGB2, HRK, IGF1R, IKBKB, IKBKE, IKBKG, IL1A, IL1B, IL1R1, IL1RAP, IL3, IL3RA, IRAK1, IRAK2, IRAK3, IRAK4, IRF1, IRF2, IRF3, IRF4, IRF5, IRF6, IRF7, JUN, LMNA, LMNB1, LTA, LTBR, MAP2K4, MAP3K1, MAP3K14, MAPK10, MCL1, MDM2, MYC, MYD88, NFKB1, NFKB2, NFKBIA, NFKBIE, NGF, NGFR, NR3C1, NTRK1, PARP1, PIK3CA, PIK3CB, PIK3CD, PIK3CG, PIK3R1, PIK3R2, PIK3R3, PIK3R5, PPP3CA, PPP3CB, PPP3CC, PPP3R1, PPP3R2, PRF1, PRKACA, PRKACB, PRKACG, PRKAR1A, PRKAR2A, PRKAR2B, PYCARD, RELA, RIPK1, RIPK2, SCAF11, TFG, TNF, TNFRSF10A, TNFRSF10B, TNFRSF10C, TNFRSF10D, TNFRSF11B, TNFRSF1A, TNFRSF1B, TNFRSF21, TNFRSF25, TNFRSF9, TNFSF10, TNFSF8, TOP2A, TOP2B, TP53, TP53BP2, TP73, TRADD, TRAF1, TRAF2, TRAF3, TRAF6, XIAP

Column: oncotarget-06-43048-s003.xls-chromatin_remodeling_genes-Unnamed_1
Caption: MAPK, apoptosis and cell cycle checkpoint pathways (Figure 2C and Supplementary Figure S2D, S2E; **Supplementary Tables S2**)
Genes (73): ARID1A, ASH1L, ASXL1, AURKA, BAZ1B, BAZ2A, BRD2, BRD3, BRD4, BRD7, CARM1, CBX1, CBX2, CBX3, CBX4, CBX5, CBX6, CDYL, CHD1, CHD2, CHD4, CHD9, CIITA, DNMT1, DNMT3A, DOT1L, EHMT1, ESCO1, ESCO2, HDAC3, HDAC4, HDAC6, HDAC8, ING2, ING3, ING4, ING5, KAT2A, KMT2A, KMT2C, KMT2E, KMT5B, MBD1, MBD3, MBD4, MBD6, MECP2, MTA1, MYSM1, NCOA1, NCOA3, NCOA6, NEK6, NSD1, NSD2, PAK1, PBRM1, PHF1, PHF21A, PHF3, RPS6KA3, RPS6KA5, SETD4, SETD5, SETD7, SETDB1, SMARCA2, SMARCA4, SMYD3, UBE2B, USP16, USP21, USP22
